Paper: PMC12547478
Gene lists read by software from the paper's tables and supplementary files (Rummagene). Names were converted to human gene symbols, whatever the organism studied; row order is not kept.

Column: CAM4-14-e71215-s001.docx-1-Gene
Genes (47): MAGEA1, PAEP, PRR20G, NEUROD1, CPLX2, MUC17, REG4, MARCHF11, CPS1, CNMD, NKX2-4, COL25A1, PAQR9, S100A7A, TKTL1, MAPK4, OR6T1, INSL4, KLK12, ERVH48-1, NTS, ETNPPL, ADGRG7, PCSK1, VTN, ZMAT4, PNMA6F, SOX14, NDST4, UNC5D, CHAT, F2, LCN15, CALML5, DLK1, UGT1A10, GPR26, SSX1, KRT81, SLC30A10, KCNU1, TRIM72, TAC1, FGA, DGKK, LIN28A, GP2
